Source: Rummagene, which extracts columns of genes from supplementary tables. Genes are given as human symbols even where the study used another organism, and not in the table's order.

Genes (57): ARAF, ATP6AP2, BCOR, CACNA1F, CASK, CCDC120, CCDC22, CFP, CXorf38, DDX3X, DIPK2B, DUSP21, EBP, ELK1, ERAS, FOXP3, FUNDC1, GATA1, GPKOW, GPR34, GPR82, GRIPAP1, HDAC6, KCND1, KDM6A, MAGIX, MAOA, MAOB, MED14, MPC1L, NDP, NYX, OTUD5, PCSK1N, PIM2, PORCN, PPP1R2C, PPP1R3F, PQBP1, PRAF2, PRICKLE3, RBM3, SLC35A2, SLC38A5, SUV39H1, SYP, TBC1D25, TENM1, TFE3, TIMM17B, TIMP1, USP9Y, UXT, WAS, WDR13, WDR45, ZNF81
Column: 12863_2017_573_MOESM2_ESM.xlsx-Table_S2-Unnamed_7; 12863_2017_573_MOESM2_ESM.xlsx-Table_S3-Unnamed_4
Caption: repeat-breeding heifers whose failure to conceive was caused by maternal genetic factors, we selected **2**  Detailed features among SNPs in QTL_2 and QTL_5 for infertility in repeat-breeding Japanese Black heifers that failed to conceive by ET Positions are based on the UMD3.1 assembly of the bovine genome. a QTL_No. are shown in Table 1. Table S2. Neighboring Ensembl genes in QTLs on the X chromosome associated with infertility in repeat-breeding Japanese Black heifers that failed to conceive by ET. Positions are based on the UMD3.1 assembly of the bovine genome. a QTL_No. are shown in Table 1. Table S3. PANTHER gene ontology analyses of genes in the QTLs. Positions are based on the UMD3.1 assembly of the bovine genome. a QTL_No. are shown in Table 1. Table S4. Cattle QTLdb hits within and near QTL_2 and QTL_5. Positions are based on the UMD3.1 assembly of the bovine genome. a QTL No. are shown in Table 1. b QTL_ID and Trait_ID were assigned using Cattle QTLdb. c PUBMED_ID were assigned using Cattle QTLdb. Table S5. The risk-haplotype in the QTL_2 for infertility in repeat-breeding Japanese Black heifers that failed to conceive by ET. Positions are based on the UMD3.1 assembly of the bovine genome. Table S6. Sequence ontology in QTL_2. a Sequence ontology was assigned to an allele by Ensembl variant effect predictor (VEP). Table S7. Detailed features of FOXP3 (ENSBTAT00000017660) transcript and the exon positions. Positions are based on the UMD3.1 assembly of the bovine genome. Table S8. Primer information for FOXP3 (ENSBTAT00000017660). Table S9. Detailed features of RUNX binding site in FOXP3 reporter construct (92375252–92,377,691 bp). Positions are based on the UMD3.1 assembly of the bovine genome. (XLSX 78 kb)

Paper: PMC5719641
